Gene lists read by software from the paper's tables and supplementary files (Rummagene). Names were converted to human gene symbols, whatever the organism studied; row order is not kept.

Genes (1800): COL6A3 CA1 RBP1 COMMD1 ACHE KIT LRRTM4 CTSV THBS2 PTN GNPTG FXYD5 SMARCA2 TFPI2 AAMDC ENPEP COL6A2 GSTO1 ODAM LRRC37A2 EDAR MAX IGFBP1 PRDX3 LAMP1 NADK NT5C3B IL15RA ITGAV FOXO1 TPST2 LCP1 BAIAP2 SCLY PPP1R14A SERPINF2 STX7 TNFSF8 ADAMTS13 PTPRZ1 HIBCH PTPRK S100A6 COQ7 CRISP2 STIM1 PROK1 GGACT GCKR LCN2 NAAA GZMH CCDC50 IGFBP5 ARSB EVL SECTM1 CCL13 CES1 DNAJC6 CCN4 SEMA7A LGALSL SERPINB8 KYAT1 PPID SCAMP3 TNFSF12 MET ARFIP1 LBP MCFD2 HBEGF CLEC4D CGREF1 USP15 TNFSF13B LAMA4 KLKB1 RAB31 ACVRL1 UBE2F PNP ITGA11 TNFRSF17 GNMT RFESD CLINT1 CST1 KIRREL2 TNR VWF TNFAIP6 IGFLR1 CA10 COL6A1 FGF23 NOS1 CDA C1QTNF9 KL SRL STK4 CD302 LDLRAP1 GRN DNAJB12 C1QA SLC4A1 CCL28 PXN SIRPA ARG1 IL2RB PTGFRN FOXO3 PTGR1 LTBP2 SCGB3A2 PDGFRL PENK DKK3 LY96 LYVE1 TEK ADSS1 KLB ERMAP ARHGEF25 ADH4 KIAA1549L TTN APP ART4 PCDH12 PI3 BMP10 LRP12 LPO MYBPC1 NFASC CD83 TP53I3 CNP CCL16 MPG CPTP ZPR1 DTD1 ERBB4 RELT FAM13A NPPB MINPP1 CNTNAP2 GGPS1 CA4 CPB2 SLAMF7 MGP FURIN CNTN5 IQGAP2 PKD2 PTS MXRA7 NMB RPE CHGB NMRAL1 PSTPIP2 ANTXR2 C1QL2 KLK8 CLEC4A CHI3L1 PLA2G12B REXO2 DNAJB4 MUC13 IL18RAP OXCT1 CCND2 LIFR ATRAID RNASE1 TEX101 NSFL1C MCF2L FTL NIT1 BLNK SLC27A4 IL17D RET PGM1 EHBP1 ITIH5 PTPRC VPS26A CHRDL2 GPCPD1 OCLN NQO1 GCNT1 PRAP1 SDSL GFRA1 ZYX ROBO1 TIRAP LACRT SERPINE2 NFE2 CDH2 SLIT2 PLAUR ZBTB16 HDHD3 SERPINB13 CSF2 RNASE6 CRACR2A IMPA1 HEXIM2 CHST15 GPR37 HEXB TRIM5 PPA1 CD48 ACP6 LGALS3BP PTPN9 CD5L TCN1 EPB41 CDON ST8SIA1 TK1 PDLIM4 SBDS AMY2A ACAN GIMAP7 S100A12 CCS BTC AXL PSME1 CAMKK1 KLRD1 TIGIT RNASE10 PRND LGALS8 APOF CLN5 CDH17 FOLR2 HEXIM1 MMP12 UROS ANXA5 CD14 CXCL5 ABHD14B DARS2 IDI2 OGN WIF1 NAGK GSTA1 UGT1A1 FABP3 RGMB CPNE1 ACYP1 ADGRE2 ENTPD5 BRAP BPNT2 DSG3 SEMA6B BLVRA CADM3 IL19 LGALS3 SIRPG CLPS MCAM CTSZ CD300LF SWAP70 PEPD CHST4 TGFBR1 PLCG2 SH3GLB2 MEPE CASS4 ASIP RAB21 ULK3 BLMH CADM1 TNFRSF1B TFF2 CGA C8G CCM2 NPTXR DCTD TXNDC15 CD55 CD207 CCL7 SYK TMEM190 MANSC4 PLSCR3 GFRA2 S100A11 RSPO3 KRT20 NUCB2 CYB5R2 STXBP1 LXN LGALS7 IL11RA AFP CNPY3 FJX1 NT5M TNFRSF10B SHH RAB11FIP3 NID2 CD33 ACRBP NDE1 TRAF2 CST5 GIT1 FCRL4 VEGFA WFDC2 MYOM2 CRYBB1 IRAG1 TSTD1 PIK3AP1 GPC5 F2 AMBN SUSD2 NECTIN2 SEPSECS AOC2 ABLIM3 LGMN MTHFS CD74 HAVCR1 HOMER2 BANK1 NAXE MMP8 MIA IL6R DPEP1 F7 MERTK WWP2 CTSD S100A4 NFU1 ITIH1 CD200 IGDCC4 FABP9 NPDC1 DLL1 CPXM1 ADGRF5 ARRB1 ECHDC3 TEF DSC2 JPT2 CCL27 YWHAB FCN1 FAM234B AP2A2 PCDH9 TACSTD2 AZGP1 INSL5 NTNG1 NECTIN4 PHACTR2 TNFRSF21 NEXN TGFBI FCGR3B MAP1LC3A LCT CRADD C1QTNF1 ATXN3 MME IGFBPL1 RRM2B FCRL2 GLT8D2 RPS6KA1 SUMF2 MATN4 F5 TLR4 FCRL6 ATXN10 MMP3 ADI1 EPHA2 SPINK4 THPO FCRL3 RNASE2 ACP5 CD109 BMPER CPE PTGDS MPPED2 ADGRG1 ENAH SIGLEC1 CPLX1 VAMP8 PDGFD MAGI2 IL1R2 PPA2 CA2 SEMA3E FCRL5 IL10RB TRIM3 KRT18 NRP1 NOG FGFBP3 CPN2 HPSE PHPT1 MANSC1 ST3GAL1 SEMA3G RNASE3 DPP7 APOL1 C1S IL20 LY6D SH3BP2 OMG CD93 MAN1A2 ESS2 PADI4 GALNT2 WFDC1 MFGE8 CASP3 VCPKMT CRYZL1 TMEM132B NAPRT CTSC OLFML3 CHST9 QSOX2 FKBP2 PEAR1 GDF15 OAF ENTR1 CASP9 MMP1 VSIR REG3G LTBR ANXA2 VOPP1 PPT1 A4GNT C2CD2L KRT19 EIF2AK3 ALDH3A1 FUT3 OPLAH FGF2 PRTN3 TNC KRT5 IGFBP3 IL1R1 ITGB5 CA3 GPC1 CCL11 DNAJB1 PKDCC IGFBP4 HRG KLK4 IL27RA CEACAM8 NLGN1 LYPD3 EDIL3 CD38 SAMD9L SIGLEC7 EVA1C IL34 PRR4 GCHFR GPX7 CD7 PCOLCE PDIA5 SPINT3 TARBP2 AMIGO1 ADAMTS4 LYPLAL1 P4HB ITPA DPT FOLR3 TNFRSF11A CFHR4 CMC1 NCAN PRSS22 DNER C1QC IL1RAP EPHX2 DYNLL2 TXNL4B MDH1 ACAT2 SNX1 FCN2 FOXJ3 CST7 GPNMB B4GALT1 EGFR WASF1 NDST1 CD36 FES PPIC ERN1 DLL4 PON2 MYORG DSCAM PAICS CCL25 HAVCR2 AKR7A2 NMI AGRN RNF43 SEMA4A SCGB3A1 NPHS1 CLEC12A CALB2 NUDT16 LDHB NT5E ASAH2 AMY2B SULT1A3 PAEP POR LPA HNMT TBCC KLK12 EPS8L2 CTSS SLC39A14 PFKM ARF4 NID1 GNLY CA13 CHST12 EPO TNFAIP8 SPARCL1 CRLF1 OSMR RPL14 TMPRSS15 BIN1 NMT2 OSCAR TOR1AIP1 NUDT5 C6 GPA33 CCN5 CPZ SVEP1 CCL18 F11 CLMP SOST APMAP CD58 LRIG1 SEC31A MTIF3 EFEMP1 RAB2B NELL1 FKBP4 INSL3 LCN1 CSF1 STAT3 PLA2G2A CPQ ANGPT2 MASP1 ZP3 SERPINI2 MAPK13 LILRB1 VIM IBSP FABP4 EFNA3 LZIC PPME1 NPTX2 COL5A1 ADAMTS1 EGLN1 PSME2 TYMP AGT ECI1 HAPLN1 PTPRB GLTPD2 TSPAN8 BOC IL5RA GSTZ1 PSRC1 MFAP4 IL17C ALPG PLTP YOD1 GOLM1 ERI1 FCMR LSAMP RNPEP RSPO1 HMOX2 SARS2 ECM1 CRYBB2 DDT RGS18 LOXL3 PLXDC2 TCEA2 CSGALNACT2 TRIM25 LSP1 SCRN1 MSMP SERPINA6 EDN1 MTUS1 GLIPR1 RETN OXT CLUL1 CD300A CDNF ADA STAB2 CEBPB PLEKHA7 MDGA1 FKBP1B TNFRSF9 SIGLEC6 TGM3 RABEP1 CPB1 CDKN1B CINP CFL2 PLXNA1 COL10A1 SORCS1 CLGN KAZALD1 NEGR1 FLT3LG CXCL9 CARHSP1 CPPED1 DLK1 CALCOCO2 APOBEC3G IST1 DUT LILRA2 CREG1 PRXL2A THOP1 PPP2R5A TBCE CD84 VTI1A SUMO3 TTL TMPRSS11D PAMR1 IFNL1 LYZL2 TLR1 MZB1 GM2A FCGR2B ACADM FAM171B LARGE1 CELA2A SLAMF1 MAPK8 SF3B4 PKP2 MGMT TMEM132A PSAP ADH5 IL20RA CALCB BCAM GGCT GHR FBP1 CEACAM20 IL36G ENTPD6 DDI2 IGFBP7 NAGPA SCARF2 VTN PAM KLK15 PROC IL16 ADAMTS5 PCYOX1 HHIP MYBPC2 ANKRD27 ADAM15 FTCD CLEC6A PHLDB1 POSTN PCSK2 FCAMR CDH6 UNC5B PRELP FIS1 SUSD5 ANKMY2 CHGA GATM ALDH5A1 GBP1 PSMD9 ASGR2 TBCB SIGLEC12 PDGFRB PAXX NT5DC3 S100A16 ALDH1A1 CIT SFRP4 MEGF11 MAN1C1 GMPR GFER VTA1 GALNT3 SIRPB1 APOBR PSMB4 CACNB3 GRIK2 FN1 PTGES2 B3GNT2 TPI1 LAMC2 EPPK1 HPCAL1 IGSF9 AKR7L SLAMF8 WASHC3 C1R PREP PKN3 CNTFR NUDT2 UPP1 MYOM3 LIPN DLK2 MMUT FGFBP2 SERPINA5 MAP2 NTF3 CST3 ERAP1 PLA2R1 IDO1 GBP4 FSHB CA8 CXCL13 RBP7 ARHGAP45 LYSMD3 CD160 PEX14 HEG1 IL22RA1 FGFR3 AKR1A1 CCL3L1 C1orf198 S100A7 MMP13 FSTL1 ANXA1 VSIG10L LRP11 STAMBPL1 FABP6 SNX9 COL3A1 CSF3 SIRT5 DKK1 NPPA RASSF2 XRCC4 CCL5 UBLCP1 AARSD1 CEP170 SERPINA3 DDHD2 DAPK2 BCL2 PLAU CCL22 GAS1 ROR2 ANXA7 SHMT1 SLITRK5 SFTPD GCA CA6 CFI FCAR VTI1B PMVK CD177 ANPEP KLK11 RTP4 PNLIPRP1 CEACAM19 IL18R1 ADH7 LYZ AOC3 F2R FADD KYNU MYOC SLITRK1 ESD CNDP1 MAPKAPK2 SUGP1 SPOCK2 EMILIN3 PLEK HDGF AGFG1 TTF2 ADIPOQ MDK LILRB3 SDHB NPL CPOX NME2 SOD3 GBP2 TNFAIP3 BCL2L15 ISG15 B4GALT2 VSTM2L CLU B3GLCT CD79B C1orf116 PBLD MATN2 HYAL1 CAMP CD46 NTM MTHFSD PFKFB2 CCN2 PRG2 FBLN5 HEBP1 IL18 ECHS1 DPP4 C1QTNF3 MANF PODXL M6PR ECH1 RCN1 SEL1L SERPINA11 RTN4R SEZ6L LRTM2 CD72 MMP9 LGALS4 SMPD1 TIMP2 ELMO1 MX1 TSC22D1 PSAT1 CLEC11A MUC16 F10 CNTN4 FGFBP1 LEPR GALNT13 ASPN HSD17B14 B3GNT7 VAV1 CPVL PCDH1 CD200R1 MUC2 NRCAM EPGN SIL1 ADH1C MAMDC2 CTSF APOL3 GGH CHMP6 CC2D1A FH NBL1 SIAE CNPY4 INPP5B TAGLN2 GDNF CA11 VIT CCT5 DCN THBS4 AMOTL2 CD209 VWA1 C7 TES GZMB UBXN2B CRNN SERPINB1 SPINK6 CEACAM6 GLRX3 PTPRN2 DPY30 SERPINA1 GNPDA1 PF4V1 C4BPB CRIP2 MARCO CSRP1 PDCD1LG2 SH3BGRL2 DTD2 CROT PDLIM1 WFDC5 CLEC10A SNX15 STX8 NMRK1 CYTL1 CTF1 TNFSF15 DRAXIN SCARF1 ALDH3B1 ADAMTS16 SDCCAG8 CD4 CDC27 UGT1A6 TAPBPL EFNB2 RSPO4 CRTAC1 BTD ADAMTSL2 SPATA20 FKBP5 SCO2 PDLIM7 TMEM132D ALKBH3 TCN2 PGLYRP1 REG1B RECK LILRA3 RRM1 SAT2 ANXA11 PPP1CC AGXT CRISPLD2 NHERF2 MYZAP ERAP2 XXYLT1 FASLG TGFB2 CD300C HS6ST1 RTN4IP1 PCSK7 MGAT4B CCL20 TNFSF14 GZMK MANBA APOA5 HP GLB1 CHL1 CDH1 CILP CD59 CXCL6 GRHPR ARSA GFAP SFTPA2 ACY3 RIPK2 CREB3L4 FGR CRYM PSG1 DNAJB14 LAG3 COMP CR2 IGFBP6 PON3 IFI16 HSPG2 CPA4 TBCA TIMD4 PRDX6 MAPK9 GSTT2B PGLYRP4 KCTD5 ASRGL1 DKKL1 ASPH NAGLU CCN3 SMAP1 LRRC38 WFIKKN1 DCTPP1 HSBP1 CRAT BNIP3L SPINT2 CCL14 LDHA PRSS57 ADAM12 GRP CDHR1 IL12A MCEMP1 CAPG CMPK1 SHPK CTRL CRYGD CNRIP1 PGLYRP3 TGM4 NPTX1 FER S100A14 APOH SV2A EGF IGF1R NUB1 CDHR5 CFH CBLN1 LEAP2 CSF2RB CANT1 EDDM3B FLRT2 HGF LTA4H POLI COL2A1 ICAM5 IRF3 CCDC134 HSPA2 GAA TSG101 SERPINB5 ARL3 APOB BPHL PTPRS TSPAN15 SAA1 PRTFDC1 PLXNB2 PEBP1 CD8A CD6 PCDH7 ELOA ADAMTSL5 CRTAM KLK10 ETFA BOLA1 PLA2G1B QSOX1 DCBLD2 SMAD3 DNM1 IFIT3 CLSTN2 SGK3 IL31RA IFI30 STARD5 ADH6 CST4 ADGRB3 CCNH LEP PRKG1 CLEC4C APCS CASP8 FUT8 LIPF CEACAM5 PILRA HS3ST3B1 PILRB IL7R CXCL1 SERPINB4 DKK4 NT5C3A HS6ST3 GP1BA SAR1A DCLK1 ENGASE SAXO6 ITIH3 GAS6 SERPINF1 AKR1B1 BCAN QPCT EPHA4 SESTD1 PRCP SHANK3 PDZD2 ITIH4 VNN2 AIF1L TBC1D23 BMP7 TREM1 HADH VSIG10 ELANE ERP29 C5 PRSS27 UGDH SGSH IL22 LRRN1 KLRB1 ALCAM FAP PCSK9 PXDN LILRB5 ANXA10 MOCS2 PCNP TNFRSF1A KLC1 IPCEF1 TPM4 ACAP2 IL33R RNASET2 CCL23 B4GALT6 TLE5 SMAD1 FAS SDF2 IGLL1 FABP5 PODXL2 FCGR2A IGSF21 SEMA5A SCGN PLCG1 ADD1 ROR1 CA5A SIGLEC10 SULT2A1 IL10RA AOC1 FKBP7 VWC2L SMTN PLAT TESC NFKB1 PCBP2 TPK1 PRKCSH AMIGO2 BSG MMP7 UNC5D INSR PPIL1 GPR158 GUK1 FAIM KLK13 TGM2 CRELD1 IGLON5 FAH SPINK2 NOS2 INHBC TSPYL1 LRRC15 TOP2B SRI NCAM2 ADGRE1 IL10 GRAP2 WWOX FGFR2 CCL17 ENTPD2 ENO2 PIP LAIR2 IL36R PROS1 PRKCA TFRC ST6GAL1 SCARB2 SBSN SRA1 PATE4 TMEM25 HBZ CLIC5 NFKBIE PROK2 CHI3L2 ANGPTL4 CHRD UXS1 ZG16B RAB6B APOE ENO3 RBP5 ENPP6 TMED8 A2ML1 SCG2 VTCN1 KLHL41 SLAMF6 TGOLN2 RAB1A S100A2 SDK2 VSIG2 IFNGR2 CD244 USP8 AHNAK HK2 NCAM1 MGAT2 POGLUT3 AK1 CXCL12 B3GALT6 DNAJB6 HSP90B1 HTRA1 CD2AP IFNGR1 EGFLAM LUZP2 SLITRK3 DBNL APOD TNN PGLYRP2 VSNL1 FCER1A B3GNT8 RNASE4 PIGR MTRF1L AHCY MGAT1 LGALS2 RCAN1 IL1RN FLRT3 ITPKA ATRN TEC MST1 SIGLEC9 ACADVL IDI1 ACAA1 SMOC2 CPM SERPINA4 TF CTSB HSDL2 NEO1 PDLIM5 TBC1D17 BST1 ECI2 OGA FAM3C OBP2B SEZ6L2 DSG2 PCSK1 CYRIB CCDC126 RGMA NNMT BCAT1 SULT1A1 CSPG4 PDGFRA TEPSIN TACC3 LILRB2 KPNA6 EPHA1 LAIR1 GPR15LG MMP10 SORD PTX3 KNG1 PRSS53 EIF2AK2 NCR1 MARK3 FCGR3A LIF ADH1A FAM3B ADAMTS15 TCL1A CD274 SCUBE3 CDCP1 FGF5 LRP4 CTRB2 SEMA3C ENPP7 DNPH1 CEL PZP ASAH1 HDGFL3 F13B THG1L NT5C SELPLG DTYMK CD101 SFTPB FABP1 ARL2BP CTRB1 TMEM9 CYB5A SERPINH1 TNFRSF6B CCL3 PSMD5 REEP4 DTX3 CYB5D2 CFHR3 PIANP BPIFA2 NELL2 COCH GP6 KCNAB2 SNX8 S100P ARB2A S100A13 NTRK3 SERPINI1 ROBO4 HGFAC DBI KLK1 ITGB2 BDNF TLR2 UMOD GLRX2 ATP5IF1 ACRV1 COLEC11 RARRES1 NCS1 FUT5 FLT4 TIMP3 LGALS1 TPPP3 PDCD6IP CBLN4 MAPRE1 COMT LCAT ACP1 SSC4D SNX18 CNTN1 PROCR GKN2 PARP1 CCL21 ISOC1 CFHR5 CAT ACADSB PDHX SELP JUND NRP2 CD276 GSTP1 EXTL1 NQO2 ADA2 GALP SNAP29 CCL8 SNUPN SERPINB6 PTHLH PPCS VMO1 WFIKKN2 SAA2 IGF2R IDUA ANG EHD3 CXCL11 CELSR2 PON1 APEX1 CCL15 GCLM IL12RB1 ITGA2 ANGPTL1 CFD CLEC5A THYN1 LEFTY2 DNAJB9 FCRLB FCER2 EBAG9 CETN3 AHSG NPNT ST8SIA6 GLCE HPGDS HAGH GFRAL FAM3D SHBG AP3B1 GALNT16 CD27 PM20D1 MAPRE2 UCMA ICAM1 ADAM8 CD5 ALAD GLRX FARSA VEGFC THBD SPON1 THSD1 ESM1 IGSF8 LAYN BMP6 TFF1 PPP1R14D FCRL1 USP28 RRM2 LCN15 MINDY1 ENPP5 FHIT PTPRM TIMP4 FLII TREML2 FBP2 EPHA10 IL6ST MCEE VAV3 TNFRSF13B ANGPT1 CNTN3 PTGR3 DCC KLK3 STC2 KITLG CEACAM21 ISLR2 CTBS LYAR ACE LHB IVD SAA4 AGR2 SERPINA12 SEPTIN8 FAM20A GLIPR2 PLEKHA1 MRC2 ITGA6 SNCG CCDC80 APLP2 ADAMTSL1 NETO1 GC UROD SELL TLL1 AKT3 PADI2 VCAM1 FRZB PMM2 PACS2 NTN1 GMPR2 NUCB1 SDC1 FNDC1 ARHGAP25 SMPDL3A NFATC1 INHBB CASP1 ADAMTS8 SPINK1 PVR SERPINA9 GPIHBP1 DAPP1 NPW SFRP1 FGL1 REG4 SIGLEC8 ZBP1 KLK14 PRSS2 MEP1A GNAS GP2 HGD SPINK7 FASN LRPAP1 MBL2 DPP6 TAFA5 PSAPL1 METAP1 ACOX1 PECR ENG HIP1 RNF149 BDH2 SPRY2 PTEN PPP1R1A EPHB4 EBI3 DEFA5 TNFSF13 SMOC1 SERPING1 TDRKH PLAAT2 POLM ITGAX ADGRD1 OLFM2 GREM1 CD22 RAD23B RPA2 SPP1 RARRES2 ANXA4 REG1A AXIN1 C6orf58 PNLIPRP2 MSMB PLCB2 CAPN2 KDR POFUT3 IGFBP2 EIF1AD BRSK2 CTSO NAPG GSR FSTL4 EPHB1 TDP1 PTK7 HTATIP2 C3 PSG7 KLK7 IL12B PXDNL CPXM2 C1QTNF5 CLEC1B CDH5 PLXNA4 AZU1 ICAM4 PLXNC1 FABP2 ITIH2 GRPEL1 RPL12 SPINT1 IGHMBP2 CHST11 LZTFL1 UBE2L6 CDHR2 FGG UBASH3B ITGB6 BPIFB2 APBB1IP ALDOC LECT2
Column: sfag389_supplemental_file.xlsx-S11_Meta_FinnGen_BBJUKB-Unnamed_2

Genes (407): TCN1 SERPINA9 SIAE TIMD4 MMP1 CA3 CPA4 SPARCL1 IGFBP4 CEACAM8 GM2A CTSD IDUA KLK3 RTN4R MAPK13 LBP ENTPD6 RPE ADAMTSL2 GRN TGFBI THBS4 CD58 CFI DNAJB14 COMP BCAN CFHR5 PGLYRP1 HSD17B14 ITGA2 GRAP2 CD4 MST1 TF ANXA1 CXCL1 AGT DLL1 PLAT PENK KLK8 CST7 IFNLR1 ROBO1 REG1B LEPR DPEP1 PCSK9 GSTA1 ANG IL5RA RET CRELD1 KLK11 FCGR2B SERPING1 CDHR5 DCTPP1 TIGIT FLRT2 ARHGAP25 FGFBP3 F11 ITIH1 VWA1 CLEC4C PEAR1 GFRAL PIGR ADIPOQ FN1 IL16 IL1RN IL1RAP LILRA2 PTPRS SWAP70 REG4 MAPKAPK2 FIS1 GZMB NPTX2 LGALS4 HEXIM1 PDIA5 SERPINA1 S100A4 DPP7 ANGPT2 F2 VIT CNDP1 TXNDC15 PTGDS CLIC5 CCL25 IDS DCTD ST3GAL1 CAT DNER IL36R FLT4 PAM KDR IGF2R WIF1 SEZ6L CXCL6 PROC GGH CREG1 AOC1 IL10RB BRSK2 CPM FCGR2A SERPINE2 MAN1A2 TNFSF8 SIGLEC7 EPHA1 CST1 ANGPTL1 NID2 SERPINA12 HPCAL1 CLEC11A FUT8 ROR1 CCL23 PECR C1QTNF5 SH2D1A GFRA1 S100A14 PLXNA4 GSTP1 FCRL6 CCL7 CFH APOL1 TNFRSF11B HRG STX7 MFAP4 RNASE1 CDH5 RELT ANXA4 CA11 PNLIPRP2 F13B CRTAM NCAM1 IL12B DBNL CPB1 CST5 ECM1 PLAUR MMP10 RARRES2 CD33 DNAJB6 IL1R1 CR2 PSME1 CLMP IL1R2 TCL1A MAX CCL18 ACAN CD300A HYAL1 ITPA ACP5 SPINK6 CCL3 SERPINB1 INHBB TFPI2 FCRL3 TNFRSF1A BTD CBLN4 CPB2 CNP ASAH2 SLIT2 LGMN ARFIP1 MUC16 CCDC134 MCEE SCARF2 VNN2 CAPG SELPLG TIMP3 MAPK9 UROS LILRB1 NPTX1 SFTPD CD200R1 FAM3D CHGA BDNF CRADD EGF ACAA1 NPTXR ABO GFRA2 ANGPT1 RGMB LCN2 CCL17 XG SERPINB5 NAAA MIA OGN ENO3 ACADSB SOD3 LPO C1QTNF9 CDCP1 ICAM1 TCN2 BCAM GDF15 IL22 PILRA WFDC1 LRIG1 ARG1 SERPINA4 CD274 S100A12 CDON TFF1 TBCB CD8A CD72 RBP5 PLA2G2A TP53I3 IGSF8 PTGES2 WFDC2 PRDX6 NTRK3 FCRL1 C1R LAG3 NCR1 BST1 NPPB RARRES1 CCL5 NRCAM CRTAC1 PRSS2 GP6 NAGK ENTPD5 S100A16 CD55 MMP8 PCOLCE NID1 DPT SPON1 CSF2RB LYPD3 SMOC2 FCN2 HS6ST1 APOH KLK13 KLK14 SPINK4 SFRP1 DKK3 FKBP1B TNFSF13B FGL1 SERPINA11 LYVE1 LHB SERPINF2 ENPEP SHBG SLITRK1 CNTN1 SERPINA5 CDH17 LILRA5 SERPINB8 FBP1 TNFAIP8 GPC1 CA6 PLXNB2 RBP7 PZP XRCC4 TNFSF12 MMP12 CELA2A IGFBP2 PNLIPRP1 ENPP6 MBL2 IL6R MFGE8 GHR HPGDS ALDH1A1 SNAP29 TNR SMPDL3A IL15RA ANXA2 CRISP2 CD5L OXT C7 HEBP1 RTN4IP1 ACVRL1 C1S CALB2 REG3G CFHR4 CLEC12A PRSS27 C5 REG1A SLAMF7 ACP1 F7 MANSC4 NELL1 LECT2 ADGRE2 EGLN1 DSG2 LILRB2 ANGPTL4 CRNN MRC1 IL33R CXCL5 CPOX SLAMF6 LGALS3 FGR FKBP4 AIF1L EPHB4 CHGB SCARF1 TNFSF14 BPIFA2 SIGLEC9 INSL5 MSMB PI3 MMP7 CRYBB1 CCS PTN RBP1 GMPR FABP1 PDCD1LG2 UROD FAM3B ADAMTS13 LAYN TNC FGF23 DAPK2 COL2A1 OSMR LDLRAP1 APCS NRP1 PSAPL1 LEFTY2 FAS MDGA1 TREML2 TNFRSF17 MMP9 QPCT PLTP CCL8 SHH ENPP7
Column: sfag389_supplemental_file.xlsx-S12_Cross_platform-Table_S12_Genes_tested_on_both_platforms_FinnGen_z-score_concordance

Genes (1890): CETN3 RARRES1 CDC27 IRF3 HNMT NPPA RAD23B IQGAP2 MERTK C1QTNF9 SRA1 SEC31A SMAP1 SIGLEC6 LZTFL1 FAH IGHMBP2 CSF1 FCN3 POSTN OXT GALNT3 EPPK1 AIF1L TNFRSF10B POLM IBSP ERMAP SWAP70 TPM4 FBP1 LAG3 SERPINE2 TACC3 F2R ADA TXNDC15 ST6GAL1 KLC1 TMEM190 MCF2L SLC4A1 SYTL4 RNASE6 DPT PPCS KRT5 CD8A FJX1 PTK7 AOC3 RTP4 XXYLT1 CCS ST8SIA6 SCARF1 FLRT3 MMP3 F8 CIT ADGRE1 ECI2 CRIP2 FCGR3B MYDGF SERPINF1 NCS1 MMP8 DKK4 SOD3 SPRY2 NFE2 STAT3 PCDH1 PPA1 SNCG PSRC1 LYPLAL1 GPC5 BCAN FGF2 ALDH3B1 HEBP1 LDHA PKD2 GDF15 NAPRT GP1BA CSGALNACT2 TIMP4 CLEC1B CMPK1 MEGF11 CLEC4C CALCOCO2 CDKN1B SAA4 CLIC5 GAA SLIT2 OPLAH RBP5 CEACAM8 CHMP6 POFUT3 NDST1 FSHB EIF2AK3 TNFRSF6B CNTN1 SAXO6 RARRES2 MTIF3 ARF4 MATN4 FKBP7 DNPH1 SUSD5 ADAM15 PRELP HS6ST2 EDDM3B FADD RNASE4 MANSC4 CD38 MINDY1 PSME1 ASPH RASSF2 SMOC2 GPIHBP1 DNMBP SMOC1 KLK14 PRSS57 CPN2 PPT1 EGLN1 C1QTNF5 EFNB2 SEMA7A SELL ARHGAP25 TSG101 CFD DLG3 ACP1 LAYN APOL1 TLR2 PSTPIP2 GRPEL1 CHI3L1 PLTP GLRX3 PRSS1 TSPAN15 ADAMTS1 PECR SPACA5 TSC22D1 RPL14 CNTFR SNUPN ENOX2 IL12B PDLIM7 CA13 RNF149 RRM2B DIPK2B GAS6 SDK2 LBP MDGA1 EVA1C MTUS1 ACY3 LHB ITGA11 COCH SORCS1 ERAP1 PATE4 MPPED2 TLE5 SMTN SCO2 CRABP2 ADGRF5 SRPX CLMP FH HSBP1 TNFSF13 MMP12 EDA2R TRIM25 CD4 CTSS CD276 LCT ACRBP AGT TXNDC5 VTI1B C7 APOA5 FNDC1 CCND2 SERPINB4 ADGRE2 JUND IFNGR1 CLEC11A ALCAM SEMA5A MAN1C1 OPHN1 FGFR2 VWF GGH TNFAIP6 REG4 FTL SOST SYAP1 G6PD NRP1 TNFSF8 CCN2 PF4V1 ENAH STK4 ITIH1 CHGA B3GNT2 CEACAM20 PRND IGFBP1 FLT3LG VTI1A DCTD FGFBP2 C1R VWA1 WFDC5 CRAT XRCC4 CDH2 ARRB1 HHIP COMT CCL22 CST2 IL33R ESM1 ACADSB FOXO1 CSPG4 ARHGAP45 LUZP2 NEO1 CAMKK1 LYZL2 NCR1 PPID NOG EDA HAPLN1 ICAM4 CSRP1 NAGK NTM PHACTR2 CD7 PROK1 IL10RB USP8 BMP6 NNMT CFHR5 FOLR2 ATXN3 HAVCR1 PNLIPRP2 XPNPEP2 IGSF9 FCRL2 TGFBR1 IGF1R NELL2 FAIM LILRB2 VEGFA PTN EVL CLN5 INHBC PIP CCDC50 GLT8D2 NMI DNM1 PIK3AP1 NCAM2 BCL2L15 RIPK2 TMEM25 DLL4 PRTN3 CD58 GC ATRAID CRYM BOC CYB5A TRIM5 FGR AKR7L SHPK LGALS4 PAICS CA10 GSTO1 PRAP1 PCBP2 PGM1 ITGA6 AFP COL6A2 BLMH GLRX2 GDNF ANGPT2 IL22RA1 AXL GFRA2 ISLR2 RECK CSF2RB TMEM9 DNER PDGFRL LARGE1 BOLA1 CAPG SEMA3E RBP7 IL1R1 RAB1A NTN1 LYVE1 VEGFC WASF1 B4GALT1 UROS IL7R PLAT WFIKKN1 GPNMB FXYD5 CMC1 CRYGD CD5L FUT8 ACE SSC4D RCAN1 CCNH KITLG SEMA4A GLCE PGLYRP2 DTYMK LGALS3 MX1 UBE2F IL1RAP LRRC15 BPIFB2 UGT1A1 CXCL1 LIF SHANK3 CXCL6 MYOM3 NAGLU ATXN10 CYRIB LRRC25 IL15RA CTF1 PRKCSH SMPD1 LTBP2 FLII PSME2 MAP1LC3A GFER ECI1 SIGLEC10 F7 PTGFRN KLRK1 HAVCR2 AKR7A2 LYAR CEP170 FHIT ABHD14B PTS STAB2 CXCL12 CD22 CPLX1 ALDOC IL18R1 CST3 GPC1 SEMA3C CD28 KRT19 SFTPB ISG15 TEK BCAT1 CLEC6A AP2A2 ABO SLITRK5 ALKBH3 SERPINF2 C1QTNF1 ADH6 GNPTG CCN5 PKDCC ACHE S100A7 MDH1 EGF EPHA1 MPST TNFRSF13B ARSB IDS THG1L TAGLN2 IFNL1 VSIR TSPYL1 SIGLEC8 SNAP29 LCP1 PNLIPRP1 EHD3 CLEC4A DCTPP1 PRG2 ASPN SIRPA RTN4R ENTR1 ARB2A CPA4 SESTD1 SCARB2 CC2D1A CDA PON3 F5 PGLYRP4 ASGR2 CCL7 HK2 DDI2 SDSL DPEP1 IFNGR2 EPO GCLM CCDC80 GLTPD2 PDGFD PLAAT2 SGSH LILRA2 VTA1 CD93 CPZ TEPSIN CST5 LPO ADAMTS4 CFL2 TCN2 PDCD1 GAS1 CA4 ADH4 C3 GRAP2 SERPINA9 CHRD REXO2 B3GALT6 IST1 RBPMS2 DNAJB12 CNP NOS2 IGFBPL1 ADD1 OSCAR MAPK9 EHBP1 SIAE SEZ6L2 AK1 CCN3 TNFRSF1A CD177 SCUBE3 TNFRSF17 ENPP7 SULT2A1 REG1B VCPKMT PSG1 TAPBPL MARK3 NPTX1 IGDCC4 ENTPD2 GRP POGLUT1 CCL11 STXBP1 GPR15LG GRN CCL13 SIGLEC7 FUT3 EXTL1 PLCG1 LILRB1 PLA2G12B TNFRSF1B CD244 S100A11 CPXM1 SPINK2 CDCP1 XG CHST11 QSOX2 CEL ANGPT1 IL5RA KRT18 CHGB COMMD1 AARSD1 IL18RAP DCN CD302 FBP2 NOS1 CCL3L1 PROS1 GMPR2 CCL16 GFRAL SCGB3A1 C1QTNF3 HEG1 TSTD1 ACVRL1 TCEA2 LRTM2 HEXIM1 BTC NRCAM YOD1 TNR SLITRK3 MAPKAPK2 STIM1 CTRB2 TTF2 IMPA1 LEPR PSMD9 RSPO4 MET SIGLEC5 DLK1 LY6D KLK12 NFASC EPHA2 AOC2 TPI1 IGFBP2 CRISP2 THBS4 PTGES2 PRKG1 TMPRSS15 CPVL RAB6B TF PODXL APCS KLK13 ROBO4 PCDH12 THPO DSG2 CDHR1 PAEP NRP2 KLK7 LCN1 F13B APOF ITGB2 TAGLN ITGAV GALP FAP HADH KDR NID1 SULT1A1 LAIR2 IL31RA ERAP2 MAN1A2 TMEM132B TEC PLXDC2 SPOCK2 APEX1 IGFBP6 INSR MGMT ACE2 NQO1 PMM2 KCTD5 MAPK13 CHI3L2 ENO3 SYK MME SCGB3A2 CD160 CCL14 HAGH PPIC RLN2 CFHR4 SERPINH1 AXIN1 PTPRS RPA2 ST8SIA1 IL1RN HP SFRP4 UBE2L6 IRAG1 PROCR MAPRE2 S100A16 MBL2 VSNL1 CHL1 ERN1 PDZD2 CST1 DTD2 PM20D1 PDCD6IP MEP1A FCER2 LILRA4 METTL24 COMP NADK S100A2 PSMD5 MGAT2 SDC1 HRG NPW CTRB1 SBSN LZIC GNMT HTRA1 EGFR WFIKKN2 ACAP2 VIM BRAP VMO1 NFU1 CCL27 CD46 SPINK1 C2CD2L UXS1 LAMP2 PI3 CD209 FOXO3 IGFBP5 PDLIM5 PACS2 CNTNAP2 CEACAM21 PAXX LRRC37A2 DTD1 LYZ NUCB2 BMPER APOL3 NPTX2 CLSTN2 MSMP ADGRG2 MANSC1 C4BPB ITPKA TMPRSS11D CTSB DKK3 FABP6 NPDC1 RPE MUC2 FCN2 MMP1 CAPN2 LGALS7 IL22 C1GALT1C1 S100P RAB31 UPP1 KIAA1549L B4GALT2 CD27 NBL1 FURIN NTF3 CINP GSTZ1 S100A12 ELANE EPGN CA1 SV2A NEXN NPHS1 NTRK3 EBI3 PON1 SERPINB5 FOLR3 UNC5B VTCN1 DBI NFATC1 HS3ST3B1 NID2 HDHD3 CCT5 GLA PPME1 NHERF2 CCM2 GALNT13 PEAR1 RNASE10 PTPN9 GZMK FER MYOM2 SIL1 PADI2 CD79B S100A13 IGFBP4 ASAH2 RRM1 OTC PAMR1 EPHB1 CLPS CPB1 IL6R IL10RA CDH5 NUCB1 NT5M IFIT3 HYAL1 SERPINA12 MOCS2 VWC2L THBS2 FABP9 EGFL6 GFRA1 CTSF BRSK2 INPP5B ST6GALNAC6 PDCD1LG2 IGF2R CRYBB2 C8G MANBA MEPE SAT2 GSTA1 CTBS ASIP CEACAM5 EDAR P4HB TRAF2 PGLYRP3 DNAJB6 NELL1 CHRDL2 NLGN4X CALCB HPCAL1 SGK3 TNN MCEE LEP PLXNB2 NEGR1 EDIL3 HSDL2 MCFD2 PTGR3 CAT EPHA4 BMP10 SERPINA1 CD101 SERPINB13 CFHR3 LAIR1 DYNLL2 APOD TEX101 ITIH5 IDI2 CYB5D2 KNG1 MTHFS POGLUT3 DSCAM CASS4 CCL18 PDHX SFRP1 SERPINA6 CFP PLA2R1 C1QC GGPS1 APOH WFDC2 CCDC134 DPP4 SAA2 PCSK2 ARHGEF25 C6 EPB41 GPCPD1 ADAMTS16 IL18 FGFR3 GSR FAM171B CANT1 GLRX AHNAK KLK10 DCC RABEP1 CNRIP1 ALPG HEXB ATG4A CDHR5 ALDH1A1 GBP2 CCL28 COQ7 SUMO3 MXRA7 CA8 PPP1CC ITGAX M6PR GNAS CD40LG SHMT1 GLIPR2 OSMR SDCCAG8 CREG1 PRCP BDH2 TMEM132D NAAA STARD5 FAM3D CD274 CCL25 TDRKH CNDP1 IL27RA CYB5R2 ZBTB16 SERPINB1 PSAPL1 CD300LF IL36G GNPDA1 DNAJC6 MAX PCOLCE IFNLR1 C6orf58 KLRB1 CD14 CNPY3 ADAM8 KLK11 FCRL5 SFTPA2 MDK SDHB ACP5 RETN PPP1R14D PLEK HSP90B1 CEACAM19 REG1A SHH ANKMY2 IL34 COL6A1 SIRT5 IFI16 MFAP4 TCN1 CD36 LEAP2 PRKCA PFKM IDO1 PIANP SVEP1 DTX3 PSAP ANG CD6 SPATA20 IL12A CHST15 CSF2 UNC5D TGFBI PLXNB3 CROT LRPAP1 F11 SPINT2 CNTN4 SPINK6 ANXA2 CRELD1 CA3 FCAR FCGR2A CLEC4D HDGFL3 ANXA5 OGN PBLD S100A14 CLEC10A SCRN1 PRDX6 CFH GALNT16 VSIG2 TCL1A ROBO1 DDT FKBP1B RPS6KA1 TSPAN8 ART4 DPP6 CNTN5 ACRV1 FTCD CD72 ACAA1 MMP9 IGLON5 MPG SLC27A4 KRT20 ACAT2 TFRC PECAM1 BPIFA2 AGFG1 TES LRRC38 SCARF2 LGALS9 LGALSL THSD1 APBB1IP MRC2 ACADM F10 ADGRG1 IL20RA S100A6 SFTPD TBCA MINPP1 PTGDS PEX14 AMBN TTN TNFRSF21 AOC1 IL1R2 ARL2BP IL13RA1 LYPD3 FARSA B3GNT8 AGR2 CXCL9 NT5C3B LILRB3 SIGLEC1 CPXM2 SPINK4 NECTIN2 SPP1 ANXA1 CASP8 HPGDS GFUS FOXJ3 ERP29 CD84 CCL20 CGREF1 EFEMP1 FCGR3A ECM1 POF1B ITGB6 EMILIN3 TBCE VPS26A SUGP1 PIGR TLR4 CPOX PILRB RSPO1 IPCEF1 TGM4 POLI PLEKHA7 CCL15 EGFLAM TRIM3 ANXA4 CD200 MUC13 TNFAIP3 IDI1 NT5C3A PIR APOE CD83 KLB TGOLN2 PLAUR LTBR FABP5 ADAMTS8 KIRREL2 DAPK2 SAA1 C2orf69 OXCT1 FASN CD2AP EFNA3 CDNF LILRA3 MAGED1 C1QL2 MMP13 RBP1 ADGRD1 PTPRN2 MCAM SLAMF8 LRRTM4 RAB2B FABP2 KLK1 NIT1 DSG3 SERPINI1 KYAT1 IGSF8 BNIP3L BPNT2 A4GNT AMIGO2 PIN4 LRRN1 LTA4H HGF NME2 HIBCH CPE PCNP LACRT MATN2 GSTP1 TSSC4 ADH7 HPSE AMY2B APP ACOX1 TBC1D23 KIR3DS1 NQO2 HBEGF SUMF2 AKT3 CRADD ICAM1 CCL5 VTN A2ML1 IL11RA ACAN DPY30 SNX8 CLUL1 ZG16B CEACAM6 APOBEC3G PPA2 TGM3 NFKBIE LAP3 CREB3L4 PTEN CXCL13 RNASE1 SLAMF7 EPHX2 CHKB MYZAP KIT PLCG2 ZYX PKP2 TNFAIP8 ADSS1 FRZB LECT2 UMOD NDE1 AKR1A1 SEPTIN8 ESS2 LDLRAP1 MAPK8 VOPP1 TIMP2 ITGA2 SF3B4 WIF1 ANGPTL4 KIR2DS4 TACSTD2 CD48 ACADVL TYMP PTPRC TGFB2 ANXA11 CRISPLD2 CCL17 LCN2 PTPRM PRR4 LDHB TDP1 TFF1 LGALS8 COL6A3 SPTLC1 ESD TNFSF14 GOLM1 MMP7 ROR2 FCRL4 PTPRZ1 MYBPC1 IFI30 SH3GLB2 CCN4 GCA GP2 CHST4 FGFBP3 ENTPD6 CASP3 RAB11FIP3 EPS8L2 CPPED1 ADI1 GGACT FCRL1 ULK3 TIMD4 SIRPG FES FABP3 ENTPD5 COL3A1 NCAM1 NPNT SHBG MTHFSD CXCL11 IL19 MPO CTSE CTSO LOXL3 AKR1B1 ROR1 ADH1A BST1 GCHFR APOB CLEC12A PSG7 ENPEP SULT1A3 WFDC1 GGCT ANPEP RNASE3 DUT KIR2DL4 LIFR TFPI2 BAIAP2 ST3GAL1 EDN1 BCL2 ENO2 PCDH9 IL36R AGRN ITIH4 CPB2 CLEC5A ERI1 PCSK1 VNN2 ADAMTSL5 SIGLEC9 LRIG1 KYNU OAF DNAJB9 COL10A1 ALAD ADGRB3 ATP5IF1 HTATIP2 VSIG4 NT5C KLK3 TP53I3 FKBP2 LTBP3 SEMA3G B3GLCT MARCO CHM B3GNT7 RRM2 PCSK9 CADM3 SMAD1 IGFLR1 CASP1 BTD NECTIN4 FGG CD200R1 CD300C AZGP1 PRDX3 CCL8 SERPINA3 IGFBP3 ADAMTSL2 UBASH3B PZP INHBB S100A4 PLAU SBDS ARFIP1 SELP PEBP1 PTX3 FUT5 HGD NAGPA PXDN ITGB5 ARSA INSL3 FAM234B DAPP1 PRSS27 LIPF STX8 SERPINB8 PCDH7 GKN2 GUK1 RAB21 CARHSP1 PROK2 NPPB LCN15 GP6 PPP1R14A SCAMP3 PLEKHA1 DKK1 CDH1 SEZ6L TAFA5 PKN3 CD300A SAR1A CTSV SAMD9L IL6ST DLK2 STX7 NT5DC3 LAMC2 IGLL1 HGFAC OCLN ARL3 LGALS3BP LIPN GBP4 FCN1 MSMB QSOX1 THYN1 SELPLG GIT1 MTRF1L THBD ARG1 CELSR2 IL2RB PHLDB1 TNFSF15 CD55 MCEMP1 PARP1 CEBPB AHCY C1orf116 MZB1 METAP1 PRSS2 TBC1D17 CASP9 DBNL LAMP1 PILRA SERPINB9 CRLF1 EIF1AD TPST2 AGXT PDIA5 TMED8 CD74 GZMB OLFML3 HSD17B14 PENK CILP PLSCR3 PRSS53 ANXA7 ALDH5A1 FCRLB ADAMTS15 PHPT1 MGAT4B VCAM1 TOP2B HSPA2 ITIH3 CLINT1 PRSS22 MRC1 SH3BP2 UCMA FCRL6 FGF23 UGT1A6 RNF43 CYTL1 PADI4 KLRD1 CST7 UGDH CTRL IL20 ELOA TNFRSF9 NMRAL1 CLU PTGR1 REEP4 FGF5 PFKFB2 HIP1 TK1 BLNK ATRN CCL23 NUDT16 TOR1AIP1 PCYOX1 PTHLH TARBP2 IGFBP7 KLHL41 BMP7 RFESD SMPDL3A IL17D NPL LPA SECTM1 NAXE C1orf198 MST1 WWOX TNFSF13B GREM1 SPINK7 CTSZ LILRA5 DDHD2 CBLN1 ADAMTSL1 FGFBP1 B4GALT6 CRTAC1 FCRL3 LGALS1 YWHAB TPK1 LSP1 LSAMP ECHDC3 CCDC126 COLEC11 GPA33 FAS PREP CNTN3 PMVK MMP10 DLL1 SPARCL1 SARS2 UBXN2B RTN4IP1 SEMA6B SCG2 PTPRK CDH6 FABP1 VEGFD GHR MILR1 FLRT2 TGM2 SUSD2 CXCL5 RNASE2 ADH5 GLB1 GLIPR1 TIRAP FABP4 COL2A1 MFGE8 ITIH2 HEXIM2 CELA2A RSPO3 ZBP1 FAM13A PPP1R1A CRYBB1 CADM1 STAMBPL1 ERBB4 SIRPB1 CSF3 MGAT1 TPPP3 PLXNA1 SEL1L LRP12 NT5E KLK8 NMT2 CA5A CTSC LGALS2 CHST9 SNX18 BANK1 ACP6 PAM BCAM PSAT1 STC2 GNLY CDH17 TNFSF12 QPCT APLP2 UROD CD5 SPINT1 SEPSECS CCL3 OLFM2 TNC ENG LY96 CPM GCNT1 OBP2B CA6 CDON FKBP4 CR2 NUDT5 DSC2 GPR158 ISOC1 KLKB1 MYBPC2 FCAMR LILRB5 PLA2G2A TTL DARS2 VSTM2L CBLN4 RELT PNP VIT NSFL1C PXN HOMER2 ITPA VSIG10L MAP2 F2 ENGASE BPHL WWP2 CCL21 CFI AMIGO1 CACNB3 GZMH INSL5 ANKRD27 SNX9 SDF2 TIMP3 CDHR2 SNX1 TXNL4B FAM3C RET GRHPR SH2D1A APOBR CHST12 MAPRE1 GCKR PON2 NFKB1 ARL4D ADH1C IDUA DNAJB14 RNASET2 FCER1A CAMP GALNT2 ELMO1 FASLG CRACR2A SERPINA5 PLA2G1B ADAMTS5 SNX15 SPINT3 HS6ST1 TESC NPTXR HSPG2 PGLYRP1 KL FLT4 WASHC3 ICAM5 PTPRB LGMN MGP ECHS1 THOP1 IGSF21 AP3B1 BIN1 CTSD KPNA6 GATM IL17C DCLK1 VSIG10 TNFRSF11A CLGN PODXL2 KCNAB2 SRL NAPG LRP11 PVR FXN CST4 RGMB IL10 ACYP1 FCMR FIS1 APMAP GFAP AMOTL2 TLL1 AHSG NLGN1 CD59 UBLCP1 HBQ1 HS6ST3 EIF2AK2 ANTXR2 OMG IVD LRP4 CPNE1 HDGF BGN KLK15 AZU1 VAV1 ECH1 ALDH3A1 NCAN GPR37 MYOC TFF2 RPL12 ASRGL1 EPHB4 LCAT FKBP5 DEFA5 HBZ SLITRK1 HMOX2 SCLY PPP2R5A CRNN MYORG ADA2 ZPR1 PLXNC1 SRI SIGLEC12 KLK4 DEFB104A BLVRA SPON1 CD109 COL5A1 DPP7 OGA SERPINA4 NMRK1 FN1 ODAM F9 GMPR FAM3B ZP3 C5 FGL1 VAV3 PEPD MAGI2 USP15 EBAG9 TREM1 ADAMTS13 ANXA10 CPQ CALB2 CNPY4 ABLIM3 RCN1 LAMA4 DNAJB1 BSG FCGR2B TBCB SH3BGRL2 CGA PROC CA2 PPIL1 PLCB2 PXDNL PDGFRA LYSMD3 CD207 DNAJB4 CES1 PLXNA4 JPT2 C1QA SLITRK2 CPTP TIGIT SLAMF1 VAMP8 FAM20A ETFA ASAH1 PDLIM1 PHEX C1S CRYZL1 PDLIM4 EPHA10 ADAM12 SCGN SERPING1 MANF NUDT2 RGMA IL12RB1 ADIPOQ BDNF DKKL1 LXN NUB1 GM2A MAMDC2 GRIK2 AAMDC PRTFDC1 TNFRSF11B TMEM132A PRXL2A GBP1 LEFTY2 SLAMF6 DCBLD2 POR TEF MASP1 NTNG1 FSTL4 FBLN5 DRAXIN FSTL1 MMUT ENPP5 TLR1 CD33 SORD KAZALD1 RNPEP IL16 SLC39A14 PDGFRB SERPINA7 USP28 TREML2 SMAD3 HTN3 MUC16 SMARCA2 AMY2A S100G PCSK7 ANGPTL1 NMB TBCC REG3G ENPP6 SERPINA11 MIA SERPINB6 CA11 GPX7 CHRDL1 SERPINI2 GSTT2B GIMAP7 NETO1 CRTAM RGS18 PSMB4
Column: sfag389_supplemental_file.xlsx-S13_PositiveControl_CHD-Unnamed_2

Paper: PMC13748872 (part 3 of 3)
